Source: Rummagene, which extracts columns of genes from supplementary tables. Genes are given as human symbols even where the study used another organism, and not in the table's order.

Genes (1283): MPHOSPH8, ACTR8, ATXN2L, TLK2, RASAL2, RBBP6, NIPBL, JADE3, DLG5, KPNA3, DTX3L, SETDB1, DOCK5, PRPF38A, SORBS3, MBD3, AKAP12, AJUBA, UBAP2L, TMEM115, RBMXL1, PCNP, DDX51, STAT1, DLGAP4, BAG3, CSRP1, ZC3H11A, LARP4, PRPF38B, TP53I11, PPP1R37, TRAFD1, SAMD1, H1-4, ZNF316, CDS2, ZBTB21, C12orf43, MAGEA4, CASC3, CRYBG3, YBX3, MINK1, SPAG9, CCDC6, RANBP3, BCL9L, PCIF1, TOP2A, SUMO1, CLSPN, CLN6, TP53BP2, MTCL1, RPS6KA4, ARHGDIA, RRP1B, SMARCC1, PRAG1, PPP1R18, STX10, MSH6, LRWD1, CDCA3, ZMYM3, TERF2, HSF1, DDB2, WFS1, RBM39, MYH9, ABI1, DEK, COPB2, SRSF9, SKA3, PAK1IP1, ILKAP, SIRT6, VIM, ABRAXAS1, FLNA, RRM2, EEF1D, NELFE, SPEN, VIRMA, BAZ1A, XAGE1A, HELZ, DOCK4, ZCCHC8, NUP210, U2AF2, TBC1D10B, SERBP1, TNRC18, NEK1, TP53, TMEM51, MYEF2, FAM169A, ERCC5, ANKS1A, KMT2B, GTF3C1, EDC3, CDK1, GAS2L3, EPS15L1, C1orf35, USP15, PURB, MASTL, FTSJ1, ZNF326, MRPL1, PLK1, GPBP1, GPRC5A, PABIR2, NSL1, TIMELESS, ELFN1, NEXN, USP5, AFF1, TMF1, HNRNPU, CD2BP2, SAFB2, PRRC2A, SSH1, ARHGEF7, SF3B2, PHRF1, NR2C2, SGPP1, DPYSL2, CLASRP, NUMB, RBM34, IGF2R, ESCO2, CLASP1, NCBP3, HASPIN, MCRS1, SDAD1, SMARCA5, ARHGAP17, WDR33, CNOT3, FASN, TFE3, STK10, EZH2, PPP4R3A, FANCD2, SIRT1, RIN1, CTTNBP2NL, ADD3, HSPA4, PRKCQ, NOC2L, ARFGEF1, ANKRD17, DNTTIP2, TRIP10, SAP30BP, EPN1, CLK3, ZNF148, CBX1, PUM1, SUGT1, AMER1, RABGGTB, ZNF579, RMDN3, PRDM2, TRA2A, SLC9A1, LIN54, PRCC, RALGPS2, GTF3C2, PABIR1, PTMS, TFAP4, IWS1, GTF3C3, NEK9, GORASP2, JADE1, SASH1, USP10, DHX29, SAFB, CBX8, CAP2, DNMT3A, SIK3, RRP15, CLINT1, TOMM22, SART3, POLR2A, CCDC86, PHF12, WDR77, DNMT3B, EEF2, RIF1, PDS5A, UPF1, BAIAP2L1, MYC, ZNF428, MED24, ADCY6, ZNF280B, CLDN12, DNM1, TBC1D4, TJAP1, FRMD6, RALBP1, DDX21, EIF2A, ADD1, WDR59, ADAM9, NAV3, BAG6, HMGCS1, MTDH, ZNF219, ERCC6L, IRS1, TBC1D15, NAGK, TJP1, NEMF, SH3BP4, DDX20, PPP6R3, DDX24, WDR26, CBX3, CHD4, RNF20, USB1, SRSF5, ICE1, IARS1, RPRD1B, MVP, SF1, PFKFB2, MRTFB, PAGR1, CTPS1, API5, GUCY1A1, KDM2B, RNF123, PTMA, LAT2, IBTK, MLLT6, MAPKBP1, CARHSP1, EFR3A, PHLDB2, HMGN1, WWP2, CCDC9B, ANAPC1, HNRNPUL1, PALLD, STRN, NOLC1, DYNLT2B, CCDC137, VDAC2, CCDC88A, SRSF8, TMEM184B, SZRD1, BAIAP2, SACK1H, BLTP1, CDC37, PPFIBP1, HUWE1, DDX17, VSX2, TNRC6B, ENAH, FTSJ3, PRP4K, PXN, INCENP, LRCH1, WDR75, TOPBP1, USP36, AMPD2, PRKD1, GLI2, WNK1, LARP1, CDK11B, MIDEAS, JMJD1C, USP8, GAPVD1, PARVA, NRDC, NAA10, EIF5B, PTPN12, IFI16, KAT6A, LUZP1, RPTOR, PSIP1, PPP1R12A, CHAMP1, RBM12B, DCAF15, UTP3, DPF2, SEC16A, SNRNP70, USP1, PALM2AKAP2, WBP1L, SLC12A7, APBB2, DDX54, CAVIN2, RSL1D1, ZDHHC5, EIF4ENIF1, DBNL, SCARF2, SLC1A5, PRKD2, SCAF11, PDS5B, ZNF629, EIF3B, NONO, REPS1, EPB41L2, ZNF687, CLNS1A, NUP98, MTSS2, PRRC2B, PARN, MLLT1, PWWP2A, NIBAN2, EPB41L3, RNPEP, NRF1, EPHA2, CAAP1, PTPN2, EMSY, ANKRD54, AQP5, SETD1A, RETREG3, TOP2B, DHX57, CD276, SLC16A2, RECQL4, ANAPC4, LYST, ARHGEF18, FERMT2, ZC3H13, YTHDC1, CCDC9, HABP4, CDK12, KHSRP, PRKCD, RFTN1, CSDE1, FLNC, SH3PXD2A, PRRC2C, SYNRG, PPP1CB, PIK3C2A, TCF12, ITGA3, PRKAR1A, PHF14, ZKSCAN1, SNW1, U2SURP, TBXT, NOP58, ZFYVE19, PGK1, FOXK1, SAMD4A, METTL14, COBLL1, SSRP1, PRKAA1, CIC, WEE1, MPRIP, DYNC1LI1, ZZEF1, NOTCH2, BRD3, NADK, MTMR12, PDIA6, DYNC1I2, HDLBP, CALD1, MAVS, DBF4, PDCD4, RPL29, TOPORS, CHAF1A, PRKCA, SAMHD1, RIC1, RAPH1, ITPR3, EXOSC7, KANK2, CAMSAP2, MYO5A, CGN, ZC3HAV1, EEF1B2, VCPIP1, SART1, ANKRD11, NIFK, RBM5, R3HDM2, RFX7, ADAM17, BBLN, ZFP36L1, LIMA1, JPT1, RAB11FIP1, MAP4, FLII, CEP170B, RPS3, ASAP1, UNG, RBM15, SF3B1, FKBP15, CCNYL1, CDK16, MED13, MYBL2, DYNC1H1, NUFIP1, STOML2, SLX4, AP2M1, MTUS1, CHMP2B, MCMBP, HJURP, PAK2, UBTF, C19orf33, ZC3H14, EVA1A, CRTC3, RBM6, FHOD1, PHC3, G3BP1, NOL8, NSD3, CEP170, VCL, KAT7, TAB2, ATXN1L, CWC22, PNISR, TNS1, NPAT, MAPK1, MACF1, GON4L, BRD1, ATP1A1, FZD6, SLC12A4, MTFR1L, ZNF592, RBMX, CDK7, TUT1, NUF2, ZC3H18, SRSF2, ARK2N, NHERF1, LRRFIP1, EHBP1, PNN, RABL6, UBR5, RACGAP1, AHNAK2, DOT1L, RTN4, EP400, PARG, AGGF1, USO1, SRFBP1, DNAJC2, PPFIA1, TLN1, AHCTF1, HNRNPA1, NBN, HIRIP3, DDX10, EMD, EIF3G, BLTP3B, MICAL3, CWF19L2, WDR20, GIGYF1, LMNB1, EML4, KMT2A, CREB1, ARHGEF40, TACC3, DKC1, LBR, PIKFYVE, TANC2, ZNF462, NR3C1, LARP7, AGFG1, YEATS2, ATAD5, RBM27, CEP43, FLNB, TRIM24, AAK1, NECTIN2, NCOA5, ARHGAP32, MKI67, CCNH, RANBP2, RRAGC, SMTN, PARD3, TK1, LSM14A, PEA15, NOP56, AKAP17A, RPRD2, PSD3, SLC4A1AP, CIRSR, TNIK, DNAJA1, ZFP91, SPECC1L, RYBP, MIA2, HNRNPA3, G3BP2, RBM25, GPN1, KRT18, ABLIM1, PJA1, BRAP, SRPK1, MAP1A, MYO9B, EI24, NOL4L, PRPF40A, IGF2BP2, RSF1, BOD1L1, SRSF11, ITSN2, RNF169, OSBPL6, ZNF638, GTF2F1, RERE, RECQL5, HMGA1, TERF2IP, SP3, CDC42EP4, RBM10, COIL, ADAR, DSTN, NF1, PPHLN1, AP3B1, ZNF608, MAP2K2, SMARCAD1, TXLNA, HRH1, THRAP3, RAB1A, EHBP1L1, WDR62, LIG1, NCOA2, SCAF8, SBF1, MYBBP1A, FAM193A, SLC35F6, PI4KB, TCOF1, TSC22D4, ELFN2, UBA1, UBXN7, HMGA2, PLEKHO2, NAB2, KANSL1, CTR9, WAPL, NOP2, NFATC2IP, DNMT1, H1-0, NEK4, NUMA1, BTF3, ETV6, ABL1, CCM2, UNK, NFKB1, PLEC, KPNA2, LAT, CHEK1, KDM1A, RBM14, ROBO1, TOX4, DENR, EIF4B, LMO7, TPI1, SRSF1, SYNPO, DBN1, RRP8, CFL2, NKAP, EIF3A, SET, PKM, PACS1, GFPT1, SRRM1, KIF13A, EIF4G2, NUP188, UBR4, EIF2AK4, PIMREG, SLU7, NCAPD3, KNOP1, PHACTR4, PRKAR2A, ZNF507, RETREG2, MCM9, NUCKS1, NOPCHAP1, CAP1, URI1, EML3, DCBLD2, STARD3NL, AFF4, SP100, PRR11, IRF2, PPP1R9A, TOE1, IL17RA, MOV10, RCC1, HNRNPUL2, PLEKHA5, BAG4, COPA, KLC2, PHC1, USP47, SACS, MLF2, USP39, EDC4, PHF3, ZSWIM8, PPIL4, ULK1, PROSER2, KIF21A, SKIC2, BOP1, GIGYF2, DHX38, CCNK, CTTN, DAB2, BIN1, ESF1, SETD2, DNAJC17, RSRC2, MICALL1, ARVCF, C9orf78, HDGFL2, KIF4A, MARCKSL1, CDK11A, TERF1, MGA, TRMT1, ARL6IP4, APPL1, BRIP1, OSBPL3, REST, NMT1, CHD3, NCOR2, CDC42EP1, BCORL1, EIF4EBP1, TMX1, RB1, PANK2, PHF2, ARHGAP29, CCDC14, HELB, AEBP2, CCNY, QSER1, TAF3, TFPT, NUP88, KIF1C, NUCLEOLIN, SMARCC2, TASOR, TMEM245, FARP1, BPTF, C2CD4C, PTK2, WIZ, RALY, NCOA3, MATR3, NFIC, PPP2R3A, TRERF1, DOCK7, SMCR8, TLN2, HECTD1, OSBP, RPL13, VWA5B2, SIPA1, DIDO1, REEP4, PRKAR2B, TBC1D5, MIER2, VDAC1, TNS3, MYCN, WDR44, VASP, PTDSS2, NUP155, FRYL, PPIG, SMN1, DOCK10, NMT2, R3HDM1, ABCF1, BRAF, MAP3K7, SRRT, USP24, CDC20, TIAM1, SGTA, SH3BP1, DPM1, PCBP1, ILF3, NSFL1C, TCF20, DTD1, NCAPH, EPS8, EIF3J, CHAF1B, TCEA1, ARHGAP35, RAD18, ZBTB7A, PPP1R10, KIF11, BMS1, RHBDF2, AFDN, HNRNPC, BACC1, YY1, KIF1B, ERC1, JUN, SPTBN1, KMT2D, ATG9A, RTN3, PAK1, SCRIB, SSB, SRRM2, KIAA1143, PRPF3, RPS6KA1, ZFHX3, ARFGAP1, RAPGEF6, FUNDC2, GPATCH8, RBM15B, NUP153, SLC35H1, GTSE1, TMPO, WIPI2, GAPDH, RAVER1, ORC6, BRD4, ARFGEF2, MRTFA, SLC9C2, TOP1, CTNND1, MAP3K20, RPLP2, HCFC1, NAA30, MAP3K2, PGRMC1, SLC8A2, TBC1D9B, ZDHHC8, RRP12, INO80B, MAP1S, RANBP9, TLE3, CEP131, ZNF639, MAP4K4, CCT2, MDN1, SLC38A1, PPFIA3, RAD23B, ARHGEF2, SCAP, HDAC7, PHIP, ATN1, TBC1D22A, NAP1L4, H1-2, RSBN1L, RBM23, POGZ, CHRAC1, N4BP1, MBOAT7, TRIM28, PELP1, ZNF609, NAP1L1, CIT, SLAIN2, GLI3, RAPGEF2, RBM33, ACSS2, CXADR, ATXN2, RPL19, LEMD3, MTMR2, SDE2, SGO1, ZRANB2, LENG8, C1orf52, MAPK1IP1L, PUM2, ARID1A, MAST2, TP53BP1, KIAA0930, SLTM, OIP5, PGM1, NUFIP2, PIEZO1, AP1M1, ZNF740, MTOR, FARP2, GOLGA4, CDYL, BCL9, EXOSC9, PA2G4, SUDS3, CUL9, ZMYM4, LMNB2, SNX14, ZNF106, BCAR1, STMN1, DAGLB, NAF1, RPL18A, USP42, CCNL1, DPYSL3, NES, PPP1R9B, PCM1, PQBP1, SH3KBP1, FXR2, CAD, SMC4, NELFA, FIP1L1, CANX, CSNK1E, NUP214, ACLY, INO80E, MAP7D1, TMEM230, HSP90AA1, GBF1, PAGE2, PEAK1, BBX, DHCR7, RPS6, SYNJ2, TICRR, MCAM, MAPK7, MACROH2A1, EIF4G1, ZNF185, POLA2, DDX5, SRSF3, KLC4, EIF4A3, MICALL2, TASOR2, ZC3HC1, HTATSF1, METTL2B, RRAS2, NPM1, LASP1, AFTPH, ALG3, SIK2, MCM2, TRIP12, XRCC1, AKAP1, PNPLA2, RTKN, SCML2, NFATC4, CHTF18, FBXO42, PDLIM2, MIOS, PSMD2, MORC2, XRN2, RPS6KB1, LRRC4B, MED1, PTPN21, FAM76B, BAZ1B, SMARCA4, ZNF516, PRMT2IP, MCM6, TBC1D1, PIAS1, MYO18A, EGFR, CAVIN1, FNBP1L, ACD, SMARCA2, LIMCH1, BCL2L12, ARGLU1, NSRP1, SYAP1, SLC16A1, DCP1B, FRMD4A, ZNF768, PPAN, ZNF318, TPR, ZNF532, ACTR10, KCTD3, STUB1, PDLIM4, RFC1, AHDC1, DFFA, OGFR, TEX2, LAYN, SCAMP3, KIAA1671, PPP1R13L, TRRAP, PYGO2, STRIP1, RBM17, ZYX, TPX2, CLASP2, CCNL2, LEO1, NASP, FOXK2, POP1, SH3BP5L, SPINDOC, TRIO, TMEM237, ZMYND8, UIMC1, ANKHD1, OTUD4, CENPC, CHD7, HERC2, MAP4K5, FAM53C, CD44, KRR1, YTHDF2, SRSF7, POLR1G, CHD8, KIF21B, MYH10, SVIL, MDC1, LSR, NEDD4L, NRBP1, ACIN1, CFL1, CLEC16A, NSUN2, HSPH1, HDGF, EPS15, DMAP1, SON, SLC35B2, MYCBP2, PPP1R15A, ERCC6, RRBP1, EEF2K, OSBPL11, PDLIM7, PKN2, PHLDB1, CDCA2, PER1, SRF, DNAJC5, FCHO2, EAF1, CARMIL1, TSC2, PLEKHA2, ERF, NKTR, SRSF6, POLDIP2, CTNNA1, ANLN, RBBP8, LIG3, IRF2BP2, MYO6, LMNA, PML, HSPD1, HNRNPK, TGS1, ILRUN, THOC2, MAP1B, SEC62, RNF25, SNTB2, AKT1S1, USP16, H1-10, PAK4, RNF31, RNF2, PGRMC2, PAGE2B, ITPRID2, IRF2BP1, ATAD2, WDR47, CENPB, HNRNPA2B1, TRA2B, MEPCE, PTPN14, BNIP2, SEC31A, SCAF1, NHSL3, HNRNPD, TNRC6C, PPP4R2, FGD1, ARHGEF17, MFAP1, HP1BP3, WRNIP1, LENG1, CNOT12, HERC1, NBEAL2, MIS18A, EZHIP, CPSF7, EIF4G3, ERBIN, MSANTD2, IRF2BPL, MSANTD3, FOSL1, MCM4, UBE2O, SIPA1L1, AKAP11, CDH11, MIS18BP1, ELOA, MAGED2, OTUD5, ATG16L1, ARID4A, POLD3, ABL2, HMGXB4, YRDC, KTN1, NCAPD2, VAMP3, AKAP13, ARHGAP11A, KRI1, INTS12, KIF13B, BCL11B, GPBP1L1, RBM7, TPD52L2, ASPSCR1, ZC3H4, PRPF31, BCLAF1, PLEKHG3, PPP2R5D, WDR43, PAPOLA, AAAS, AFAP1, SNIP1, BAZ2A, DAXX, SACK1G, EBAG9, DAG1, TJP2, DGCR8, XPC, ARHGAP12, HSPB1, SUPT5H, AHNAK, BUD13, SURF6, WRAP53, YBX1, ADNP, RBM26, BACH1, WDHD1, SQSTM1, BABAM1
Column: LSA-2023-02111_TableS3.xlsx-B_to_Ctrl_3_reps-Gene_names

Paper: PMC10551639 (part 2 of 2)
